Paper: PMC11041819
Source: Rummagene, which extracts columns of genes from supplementary tables. Genes are given as human symbols even where the study used another organism, and not in the table's order.

Column: ijem-21-4-140835.nxml-Table_3-Gene_Symbol
Genes (32): CA12 CALCA CLSPN CYP2B6 EGFR EML2 EPHB2 FABP4 FETUB FGB FGG FOXB1 KCND1 KCNK10 KIR2DL1 KIR2DL2 KRT84 MAOB MGP MOCS1 OSBPL7 PCK1 PPP1R37 RAB11FIP3 RRBP1 SDK2 SLC7A1 SNX1 SOX1 STK11 TEC UPK3A
